Paper: PMC5529882
Gene lists read by software from the paper's tables and supplementary files (Rummagene). Names were converted to human gene symbols, whatever the organism studied; row order is not kept.

Column: ol-14-02-1387.nxml--Target
Caption: target mRNAs corresponding to 7 upregulated miRNAs (including miR-144, miR-451 and miR-98) were acquired (**Table II**)  Target genes of differentially expressed miRNAsNOTCH1FGAFGBFGGPLAG1AKT1MMP9MMP2ABCB1BCL2CAB39MIFSSSCA1NTRK3E2F1E2F2MYCACADMAMMECR1CBX5CCL5CHRNB1CNOT4EZH2HMGA2HNRPDLKLF13MEIS1NCOA3SERP1SLC20A1SOCS4THBS1TUSC2ZFP36L1ZMPSTE24PPARAKLF4NCOR2HOXD10NF1CD40CDKN1A
Genes (43): AMMECR1, SOCS4, FGB, NCOA3, HNRNPDL, ZMPSTE24, KLF4, TUSC2, NTRK3, CDKN1A, MYC, SLC20A1, CNOT4, ZNRD2, FGA, KLF13, CCL5, PPARA, NCOR2, CHRNB1, BCL2, THBS1, E2F2, HMGA2, E2F1, ZFP36L1, NOTCH1, MMP9, SERP1, HOXD10, MEIS1, MMP2, CBX5, ACADM, NF1, PLAG1, FGG, AKT1, ABCB1, CAB39, MIF, CD40, EZH2
